Gene lists read by software from the paper's tables and supplementary files (Rummagene). Names were converted to human gene symbols, whatever the organism studied; row order is not kept.

Genes (6): CLPB CSK LUC7L RRAS2 RUVBL2 U2AF2
Column: 41467_2019_9107_MOESM15_ESM.xlsx-Figure_1B-gene_name; 41467_2019_9107_MOESM15_ESM.xlsx-Figure_1C-gene_name
Caption: mass spectrometry data have been deposited on Proteomics Identifications (PRIDE)63 database. Accession numbers are: PXD0**1**  Source Data

Genes (747): AARS1 AARS2 ABCB10 ABCB7 ABCB8 ABCC1 ABCC4 ABCF1 ACADM ACLY ACSL1 ACSL3 ACSL6 ACSS1 ACTL6A ACTR1A ACTR1B ACTR2 ACTR3 ADK ADRM1 AFF4 AFG2A AFG3L2 AGK AGPAT5 AHCY AHSA1 AIP AK2 AK3 ALDH18A1 ALDH5A1 ALDH6A1 ALDH9A1 ALKBH5 AMPD3 ANKMY2 ANP32A ANP32B ANP32E ANXA5 ANXA6 ARHGAP1 ARHGAP27 ARHGDIB ARHGEF1 ARID1A ARL2 ARMC1 ARPC1B ARPC2 ARPC3 ARPC4 ARPC5L ASNS ASPSCR1 ASS1 ATAD1 ATG7 ATIC ATL3 ATP11B ATP13A1 ATP1A1 ATP2A2 ATP2A3 ATP2B4 ATP2C1 ATP5F1C ATP5PB ATP5PO ATXN10 AUP1 AURKA BCS1L BICD2 BLVRB BNIP2 BOP1 C1QBP CAB39 CACYBP CAMK2G CAMK4 CAMKK2 CAND1 CAP1 CAPN1 CAPNS1 CARS1 CARS2 CCAR2 CCDC117 CCDC86 CCNB1 CCNB2 CCT2 CCT3 CCT4 CCT5 CCT6A CCT7 CDK1 CDK12 CDK13 CDK17 CDK2 CDK5 CDK9 CELF2 CENPE CERS2 CHD1 CHD1L CHEK1 CHEK2 CHERP CHKA CHORDC1 CINP CLASRP CLCN3 CLCN7 CLIC1 CLN5 CLPB CMPK1 CMSS1 CMTR1 CNOT1 CNOT10 CNOT11 CNOT2 CNOT9 CNP COPB2 COPS5 COPS6 COQ8A CPSF1 CPSF2 CRLF3 CS CSE1L CSK CSNK1A1 CSNK1G1 CSNK2A1 CSNK2A2 CSNK2B CTBP1 CTBS CTNNBL1 CTSA CTSB CTSD CYB5R1 CYB5R3 CYRIB DARS1 DARS2 DCK DCPS DCTN1 DDB2 DDHD2 DDX17 DDX19A DDX20 DDX46 DDX49 DDX56 DECR1 DERA DGKA DHCR24 DHX15 DHX16 DHX36 DHX38 DHX40 DHX57 DHX8 DIAPH1 DIS3L2 DNAJA2 DNAJC13 DNM1L DNPH1 DRG2 DTYMK DUS3L DUSP12 DYNC1H1 DYNC1LI1 DYNC1LI2 DYRK1A ECI2 EDF1 EEF1A1 EEF1D EEF1G EEF2 EFL1 EFTUD2 EHD1 EHD4 EIF2B2 EIF2B3 EIF2B4 EIF2B5 EIF3K EIF3L EIF4A1 EIF4A2 EIF4A3 EIF4G1 EIF4G2 EIF5 ELAVL1 EMG1 ESYT1 ETF1 ETFA EXOC2 FAF1 FAM20B FAR1 FARSA FARSB FASTKD4 FDXR FH FIGNL1 FKBP4 FKBP5 FKBP8 FN3KRP FNTA FOXK1 FOXK2 G6PD GALK1 GAPDH GART GET3 GFUS GIMAP6 GLA GLB1 GLOD4 GLRX3 GLUD1 GMDS GMPPA GMPPB GMPS GNAI2 GNAI3 GNAS GNE GNL1 GPD1L GPKOW GPS1 GRAMD4 GRAP GRK2 GRK3 GRSF1 GSK3B GSN GSPT1 GSS GSTO1 GTF2B GTF2I GTF3A GTPBP1 GTPBP3 GUK1 H2AZ1 HARS1 HARS2 HEATR3 HEXA HEXB HLTF HMGCS1 HMGN4 HNRNPF HNRNPH1 HNRNPL HNRNPR HNRNPU HNRNPUL2 HSD17B10 HSD17B7 HSP90AA1 HSP90AB1 HSPA14 HSPA1A HSPA4 HSPA4L HSPA8 HSPA9 HTATSF1 HUWE1 IARS2 IDH3A IFT27 IKBKB IKBKG ILF2 ILF3 ILK ILKAP IMPDH1 IMPDH2 IPO5 IPO7 IRAK4 ISG15 ITPK1 ITPR2 JAKMIP1 JMJD6 KARS1 KATNA1 KATNAL1 KIF11 KIF15 KIF1B KIF20A KIF21B KIF2A KIF2C KIF3B KIF5B KIFBP KLC1 KLC2 KLHDC4 KPNB1 LAGE3 LARP1 LARP4B LARP7 LARS2 LCLAT1 LEMD2 LLPH LONP1 LRPPRC LRWD1 LUC7L2 MACROD1 MAP2K1 MAP2K2 MAP2K4 MAP2K6 MAP3K2 MAP3K20 MAP3K4 MAP4K1 MAP4K5 MAPK1 MAPK3 MAPK9 MAPRE1 MARS2 MCM2 MCM3 MCM4 MCM5 MCM6 MCM7 MDH1 MDH2 MED20 MEPCE MFN2 MIEF1 MIER1 MINK1 MLKL MOB1B MOB2 MOCS3 MSI2 MTHFD1 MTHFD1L MTHFD2 MTHFS MTHFSD MTR MTREX MYH10 MYH9 NAA30 NAA35 NAGK NAP1L1 NAP1L4 NAPRT NARS1 NARS2 NAT14 NCAPD2 NCAPG NCAPH NDUFA10 NEK7 NEK9 NFATC2 NFKB1 NIPSNAP1 NIPSNAP2 NKTR NME4 NMNAT1 NMT1 NOP9 NPM1 NPM3 NRDC NRF1 NSDHL NSUN2 NT5C2 NT5DC2 NUBP1 NUBP2 NUCLEOLIN NUDC NUDT2 NUMB NUP133 NUP188 NUP210 NUP85 OARD1 OGDH OLA1 ORC2 ORC3 ORC4 ORC6 OSBPL8 OSGEP OXA1L PACSIN2 PAF1 PAK4 PANK2 PAPOLA PAPSS1 PARN PATL1 PC PCID2 PCNA PCYT2 PDCD10 PDCD2 PDK3 PDPK1 PELO PEX1 PEX6 PFKL PFN1 PFN2 PGD PGGT1B PGK1 PHACTR4 PHGDH PHKA1 PHKG2 PI4K2A PIP4K2A PIP4K2B PIP4K2C PITRM1 PKN1 PLCG1 PLEC PLEKHA1 PLEKHF2 PLK1 PLS1 PM20D2 PMS2 PMVK POLR2H PPIP5K2 PPM1F PPM1G PPP1R7 PPP2R1A PPP6R1 PPT1 PRCP PRDX6 PRKAA1 PRKAB1 PRKACA PRKACB PRKAG1 PRKAR1A PRKAR1B PRKAR2A PRKCA PRKCB PRKCD PRKCH PRKCQ PRP4K PRPS1 PRPS2 PSMC1 PSMC2 PSMC3 PSMC4 PSMC5 PSMC6 PSMD1 PSMD11 PSMD12 PSMD13 PSMD14 PSMD2 PSMD3 PSMD4 PSMD5 PSMD6 PSMD7 PSMD8 PTAR1 PTBP1 PTK2B PTPA PURA PURB PUS1 PUS7 RAB10 RAB14 RAB1A RAB21 RAB2A RAB2B RAB33A RAB35 RAB39B RAB3GAP2 RAB43 RAB4A RAB4B RAB5C RAB8A RAB8B RABGAP1 RABGEF1 RABL3 RACGAP1 RAD21 RAD50 RAD51 RAD51C RAD54L2 RANGAP1 RAP1B RAP1GDS1 RAP2B RASSF5 RB1 RBM26 RDH14 RELA RFK RFX1 RHEB RHOA RIOK1 RIOK3 RNASEH2C RNF20 RNF213 ROCK1 RPA1 RPN1 RPS6KA1 RPS6KA3 RPS6KB1 RPSA RRAS2 RSBN1L RTCA RUVBL1 RUVBL2 SACM1L SAE1 SARS2 SCAF8 SCAI SCCPDH SCPEP1 SET SF3A1 SF3A3 SF3B3 SFXN1 SH2D1A SHKBP1 SHPK SIK3 SIRAL2 SKIC2 SKIC3 SKIC8 SLBP SLC12A2 SLC12A9 SLC27A4 SMARCA5 SMARCAD1 SMARCC1 SMC1A SMC2 SMC3 SMC4 SMG6 SND1 SNRNP27 SNRPA1 SNX1 SNX2 SNX5 SNX6 SPAST SPG7 SPTBN1 SRC SREK1 SRPK1 SRPRA SRPRB SRRM2 SRSF2 SSB ST13 STAG2 STING1 STK24 STK26 STK3 STK38 STK38L STK4 STXBP2 SUCLA2 SUCLG1 SUCLG2 SUN2 SUPV3L1 SWAP70 TAMM41 TARDBP TARS1 TBCB TBCD TCP1 TEX30 THOC1 THUMPD1 THUMPD3 TIGAR TLK2 TLN1 TMEM33 TNPO1 TNPO2 TNPO3 TOMM70 TOR1A TP53RK TPP1 TRAP1 TRIM21 TRIM28 TRMU TSEN2 TSEN34 TTC33 TTF2 TUBA1B TUBA1C TUBB TUBB2A TUBB3 TUBB4A TUBG1 TUT1 UAP1L1 UBA1 UBA2 UBA3 UBA5 UBA6 UBE2K UBE2O UBE2R2 UBE3A UBR5 UCHL5 UCK2 UGDH UMPS USO1 USP14 USP47 USP5 VARS1 VARS2 VPS35 VPS4B WDR1 WDR33 WRN XPNPEP1 XPO1 XRCC5 XRCC6 XYLB YARS1 YARS2 YME1L1 YRDC ZC3HC1 ZCCHC8 ZNF148 ZNF740 ZNG1A ZRANB2
Column: 41467_2019_9107_MOESM15_ESM.xlsx-Figure_1D-gene_name
Caption: mass spectrometry data have been deposited on Proteomics Identifications (PRIDE)63 database. Accession numbers are: PXD0**1**  Source Data

Genes (254): ABCB7 ABCC4 ABCD3 ABCE1 ABCF1 ACSL3 ACSS1 ACTR2 ACTR3 AFG3L2 AK3 ALG1 ALG5 ANP32B ARF3 ARF4 ARF5 ARF6 ARL1 ARL2 ARL3 ARL6 ARPC1B ARPC2 ARPC4 ATAD3A ATL2 ATL3 ATP13A1 ATP2A2 ATP5F1C ATP5PO AUP1 BCS1L CAMK4 CCDC117 CCT2 CCT3 CCT4 CDC123 CDC42 CLPB CNP COASY CPSF6 CPT1A CSK CSNK1D CSNK2A2 CSNK2B DARS1 DCK DDX1 DDX46 DGKA DHX15 DHX37 DHX38 DNAAF5 DNM1 DNM1L DNM2 DOCK2 DRG1 DRG2 DTYMK DYNC1LI1 DYNC1LI2 EEF1A1 EEF2 EEFSEC EFTUD2 EHD1 EIF2B4 EIF2B5 EIF5B ETNK1 FAR1 FASTKD4 FPGT GALK1 GBP1 GDI2 GFM1 GIMAP4 GIMAP6 GMDS GMPPA GMPPB GMPS GNAI2 GNAI3 GNAO1 GNAQ GNL1 GNL2 GPN1 GSPT1 GSPT2 GTPBP3 GUK1 H2AX HARS1 HARS2 HBS1L HMGCS1 HSPA4L IARS2 IFT27 ILK IMPDH2 IPO7 KIF2A KRAS LONP1 LSG1 MACROH2A1 MAP2K4 MAP2K6 MCM2 MCM4 MCM6 MCM7 MFN1 MFN2 MMAA MTHFD1 MTHFS NAPRT NARS1 NDUFA10 NEK7 NIPSNAP2 NKIRAS2 NME4 NRAS NSUN2 NTPCR NUBP2 NUBPL OLA1 OPA1 OSGEP OXSR1 PAK4 PANK3 PANK4 PCK2 PEX1 PFKL PKN1 POFUT1 PRKACA PRKAR1A PRKCA PRKCB PRKCQ PRKDC PSMC6 RAB10 RAB11B RAB12 RAB14 RAB18 RAB1A RAB1B RAB21 RAB23 RAB27A RAB29 RAB2A RAB2B RAB33A RAB33B RAB35 RAB37 RAB39B RAB3A RAB3D RAB43 RAB4A RAB4B RAB5A RAB5B RAB5C RAB7A RAB8A RAB8B RABL3 RAC1 RAC2 RAD50 RALA RALB RAP1A RAP1B RAP2A RAP2B RAP2C RFC3 RFC4 RFC5 RHEB RHOA RHOC RHOG RNGTT RPS6KA5 RRAS RRAS2 RSRC2 RTCA RUVBL1 RUVBL2 SACS SAR1A SAR1B SET SRP54 SRP68 SRP72 SRPRA SRSF2 SRSF3 SRSF4 SRSF5 STK25 SUCLA2 SUCLG1 SUCLG2 TAP1 TBCD TECR THUMPD1 TNPO1 TNPO2 TNPO3 TP53RK TUBA1A TUBA1B TUBB TUBE1 TUBG1 TUFM UAP1L1 UBA1 UBE2K UBE2R2 UCK1 UCK2 UQCRC2 VARS1 VPS4B VWA8
Column: 41467_2019_9107_MOESM15_ESM.xlsx-Figure_1E-gene_name
Caption: mass spectrometry data have been deposited on Proteomics Identifications (PRIDE)63 database. Accession numbers are: PXD0**1**  Source Data

Genes (223): ACTR1A ACTR1B ARPC1A ARPC1B ARPC2 ARPC3 ARPC4 ARPC5 ARPC5L CDK2 CDK5 CDK9 CEP350 CHEK2 CKS1B CSNK2B CUL1 DCTN2 DDX17 DHX16 EIF2B2 EIF2B3 EIF2B4 EIF2B5 EIF4A3 EIF4E EIF4G1 EIF4G2 EIF4G3 ELL EP300 EWSR1 FUS GEMIN5 GEMIN6 GTF2B HDAC1 HDAC2 HEXIM1 HLTF HNRNPH1 HNRNPM HNRNPU HNRNPUL1 HSP90AA1 HSP90AB1 HSPA1A HSPA4 HSPA8 HSPA9 HTATSF1 IKBKB IKBKG ILF2 ILF3 IQGAP1 KIF11 LARP1 LSM8 LUC7L MAML1 MCM2 MCM4 MCM6 MED1 MED15 MED17 MED23 MED4 MEPCE MIF4GD MLLT1 MYH9 MYL6 MYSM1 NASP NCOA2 NCOA3 NMI NOTCH1 NUCLEOLIN NUDT21 OGT PARP1 PCF11 PCNA PDCD4 PDIA3 PFDN2 PFN1 PLRG1 PMS2 PNN POLA1 POLD1 POLE POLR2A PQBP1 PRKAB1 PRKAG1 PRKAR1A PRKAR1B PRKAR2A PRKAR2B PRP4K PRPF19 PRPF40A PSMB9 PSMC1 PSMC2 PSMC3 PSMC4 PSMC5 PSMC6 PSMD1 PSMD10 PSMD11 PSMD12 PSMD13 PSMD14 PSMD2 PSMD3 PSMD4 PSMD5 PSMD6 PSMD7 PSMD8 PSMD9 PTBP1 RAD50 RALY RB1 RBBP4 RBBP7 RBBP8 RBM10 RBM25 RBM39 RBM5 RBM8A RBPJ RBX1 RING1 RNF2 RNPS1 RO60 RPA1 RPA2 RPA3 RPL30 RPL6 RUVBL1 RUVBL2 SAP130 SART3 SETD1A SF1 SFPQ SIN3A SKP1 SMARCA5 SMARCB1 SMARCC1 SMARCC2 SMARCD1 SMARCD2 SMC1A SMC2 SMC3 SMC4 SMU1 SNRPB2 SNRPD2 SNRPD3 SNRPF SNRPG SP1 SPTAN1 SRRM1 SSRP1 ST13 STAG1 STAG2 STK24 STK38 STRAP SUDS3 SUPT16H SUPT5H SUPT6H TAF15 TANK TARDBP TCEA1 TCERG1 TERF2 TERF2IP TFAM TP53RK TPRKB TRAF2 TRRAP TUBB U2AF2 UBE2R2 UBL5 UPF3B USP7 VPS72 WAS WBP11 WDR5 WDR77 XRCC5 XRCC6 YEATS4 YWHAB YWHAE YWHAG YWHAH YWHAQ YWHAZ ZMAT2
Column: 41467_2019_9107_MOESM15_ESM.xlsx-Figure_1G-protein
Caption: mass spectrometry data have been deposited on Proteomics Identifications (PRIDE)63 database. Accession numbers are: PXD0**1**  Source Data

Genes (180): ACIN1 ACTL6A ACTN4 ACTR10 ACTR1A ACTR1B ACTR2 ACTR3 AFF4 API5 ASF1A ASH2L AZI2 BACH1 BAZ1A BRCA1 BRCA2 BUB3 C1QBP CAB39 CABIN1 CASC3 CCAR1 CCNA2 CCNB1 CCND3 CCNT1 CDC37 CDC5L CDK2 CDK5 CDK9 CHAF1B CHEK2 CLTC CPSF3 CPSF6 CREBBP CSNK2A1 CSNK2A2 CTDP1 CTNNBL1 CUL1 CUL2 CUL3 CUL4B CWC15 DAXX DDX17 DDX20 DHX15 DHX16 DKC1 DMAP1 DNAJA2 EEF1A1 EIF2B1 EIF2B2 EIF2S1 EIF2S2 EIF2S3 EIF4A1 EIF4A2 EIF4A3 EIF4E EIF4G1 EMD ERH EWSR1 FANCD2 FKBP5 FUS GAPDH GRPEL1 GTF2F1 HAT1 HCFC1 HDAC1 HDAC2 HDGF HMGB1 HMGB2 HNRNPC HNRNPH1 HNRNPK HNRNPL HNRNPM HNRNPU HNRNPUL1 HSP90AA1 HSP90AB1 HSPA1A HSPA4 HSPA8 HSPB1 IK IKBKB ILF2 ILF3 IPO4 KIF11 KIN LAGE3 LMO7 LRRC57 MAP2K1 MCM2 MCM4 MCM6 MCM7 MDC1 MFAP1 MORF4L1 MYH9 NASP NBN NCAPD2 NCAPD3 NCAPG NCAPG2 NCAPH NCAPH2 OSGEP PAAF1 PARP1 PCNA PDS5A PFDN2 POLE3 POLR2B POLR2E PRKAA1 PRKAB1 PRKACA PRMT5 PRP4K PSIP1 PSMA1 PSMA2 PSMA3 PSMA4 PSMA5 PSMA6 PSMA7 PSMB1 PSMB10 PSMB2 PSMB3 PSMB4 PSMB5 PSMB6 PSMB7 PSMB8 PSMB9 PSMC1 PSMC2 PSMC3 PSMC4 PSMC5 PSMC6 RAD21 RAD50 RBBP4 RBBP7 RBBP8 RPA1 RPA2 RUVBL1 RUVBL2 SIN3A SKP1 SMC1A SMC3 STK38 SUGT1 TERF2 TERF2IP TP53BP1 TP53RK UBN1
Column: 41467_2019_9107_MOESM15_ESM.xlsx-Figure_1G-key
Caption: mass spectrometry data have been deposited on Proteomics Identifications (PRIDE)63 database. Accession numbers are: PXD0**1**  Source Data

Genes (84): AKAP17A BCLAF1 BMP2K CDK12 CHTOP COIL CPSF6 DDX18 DDX21 DDX23 DDX47 DDX50 DDX55 DKC1 EIF3A FBL FMR1 FNBP4 GAR1 GLE1 GLYR1 GNL3 GTPBP4 IFI16 LUC7L3 MTDH NAT10 NFX1 NHP2 NIP7 NONO NOP2 NOP56 NOP58 NUDT21 NVL NXF1 PARP1 PDK3 PINX1 PPIG PRP4K PRPF40A PRPF6 PUM3 RAD17 RBM25 RBM34 RBM39 RRP9 SART1 SFPQ SNRNP40 SNRPC SON SRRM1 SRSF1 SRSF10 SRSF4 SRSF5 SRSF6 SRSF9 TAOK2 TBL3 TERF1 THOC1 THOC6 THOC7 THRAP3 TOE1 TOP1 TOP2A TRA2A U2AF2 UBTF URB1 URB2 UTP15 UTP18 VRK3 WDR3 WDR33 WDR36 WDR43
Column: 41467_2019_9107_MOESM15_ESM.xlsx-Figure_3D-gene_name
Caption: mass spectrometry data have been deposited on Proteomics Identifications (PRIDE)63 database. Accession numbers are: PXD0**1**  Source Data

Genes (556): AARS1 AARS2 ABCB10 ABCB7 ABCB8 ABCC1 ABCC4 ABCF1 ACLY ACSL1 ACSL3 ACSL6 ACSS1 ACTL6A ACTR1A ACTR1B ACTR2 ACTR3 ADK ADRM1 AFF4 AFG2A AFG3L2 AGK AK2 AK3 AKAP17A ALDH18A1 ALYREF ARGLU1 ARID1A ARPC1B ARPC2 ARPC3 ARPC4 ARPC5L ASNS ASS1 ATAD1 ATP11B ATP13A1 ATP1A1 ATP2A2 ATP2A3 ATP2B4 ATP2C1 ATP5F1C ATP5PB ATP5PO AURKA AUTS2 BANF1 BCLAF1 BCS1L BOP1 C1QBP CAB39 CAMK2G CAMK4 CAMKK2 CARS1 CARS2 CBX8 CCDC124 CCNB1 CCNB2 CCNT1 CCT2 CCT3 CCT4 CCT5 CCT6A CCT7 CDK1 CDK12 CDK13 CDK17 CDK2 CDK5 CDK9 CENPE CENPT CENPV CEP131 CHD1 CHD1L CHEK1 CHEK2 CHKA CHORDC1 CHTOP CLCN3 CLCN7 CLPB CMPK1 CNOT1 CNOT10 CNOT2 COIL COPB2 COPS5 COPS6 COQ8A CORO1C CPSF1 CPSF2 CPSF4 CPSF6 CPSF7 CSK CSNK1A1 CSNK1G1 CSNK2A1 CSNK2A2 CSNK2B CTBP1 CTNNBL1 DARS1 DARS2 DCK DDX17 DDX19A DDX20 DDX46 DDX49 DDX56 DGKA DHX15 DHX16 DHX36 DHX38 DHX40 DHX57 DHX8 DKC1 DNAJA2 DNAJC13 DNAJC9 DTYMK DYNC1H1 DYNC1LI1 DYNC1LI2 DYRK1A EEF1D EEF1G EHD1 EHD4 EIF2B2 EIF2B3 EIF2B4 EIF2B5 EIF3A EIF3B EIF3D EIF3H EIF3L EIF4A1 EIF4A2 EIF4A3 EIF4G1 EIF4G2 ETF1 EXOC2 FAM20B FARSA FARSB FBL FIGNL1 FKBP4 FKBP5 FMR1 FNBP4 FOXK1 FOXK2 FXR1 FXR2 GALK1 GAPDH GAR1 GART GET3 GLE1 GLUD1 GLYR1 GMPS GNE GPS1 GRAP GRK2 GRK3 GSK3B GSS GTF2B GTF2I GUK1 HARS1 HARS2 HLTF HMGN3 HNRNPF HNRNPH1 HNRNPL HNRNPR HNRNPU HSP90AA1 HSP90AB1 HSPA14 HSPA1A HSPA4 HSPA4L HSPA8 HSPA9 HTATSF1 IARS2 IKBKB IKBKG ILF2 ILF3 ILK ING5 IRAK4 ITPK1 KARS1 KATNA1 KATNAL1 KDM2A KDM5A KIF11 KIF15 KIF1B KIF20A KIF21B KIF2A KIF2C KIF3B KIF5B KPNB1 LAGE3 LARP1 LARP7 LARS2 LIMA1 LMO7 LONP1 LSM11 LUC7L LUC7L2 LUC7L3 MAP2K1 MAP2K2 MAP2K4 MAP2K6 MAP3K2 MAP3K20 MAP3K4 MAP4K1 MAP4K5 MAPK1 MAPK3 MAPK9 MARS2 MCM2 MCM3 MCM4 MCM5 MCM6 MCM7 MDC1 MED20 MEPCE MINK1 MLKL MOCS3 MRM3 MSI2 MTDH MTF2 MTHFD1 MTHFD1L MTHFS MYH10 MYH9 NAA40 NAGK NARS1 NARS2 NCAPD2 NCAPG NCAPH NCOA5 NEK7 NEK9 NFKB1 NFX1 NHP2 NIP7 NKTR NME4 NMNAT1 NOP2 NOP56 NOP58 NPM1 NSD2 NTHL1 NUBP1 NUBP2 NUCLEOLIN NUDT21 NUFIP2 NUMB NUP133 NUP188 NUP210 NUP85 NXF1 OGDH OLA1 ORC4 OSGEP PAF1 PAK1IP1 PAK4 PANK2 PAPOLA PAPSS1 PARP1 PBRM1 PC PCID2 PCNA PDCD11 PDCD4 PDCD7 PDK3 PDPK1 PEX1 PEX6 PFKL PFN1 PGAM5 PGK1 PHKG2 PI4K2A PINX1 PIP4K2A PIP4K2B PIP4K2C PKN1 PLCG1 PLK1 PMS2 PMVK POLR2H PPIG PPIP5K2 PPP2R1A PRKAA1 PRKAB1 PRKACA PRKACB PRKAG1 PRKAR1A PRKAR1B PRKAR2A PRKCA PRKCB PRKCD PRKCH PRKCQ PRP4K PRPF40A PRPF6 PRPF8 PRPS1 PRPS2 PRRC2A PRRC2B PSMC1 PSMC2 PSMC3 PSMC4 PSMC5 PSMC6 PSMD1 PSMD11 PSMD12 PSMD13 PSMD14 PSMD2 PSMD3 PSMD4 PSMD5 PSMD6 PSMD7 PSMD8 PTBP1 PTK2B PTPA PUM3 RABGAP1 RAD21 RAD50 RAD51 RAD51C RAD54L2 RB1 RBM25 RBM27 RBM34 RBM39 RBMX RELA RFK RIOK1 RIOK3 RIOX1 RNPC3 ROCK1 RPA1 RPN1 RPS6KA1 RPS6KA3 RPS6KB1 RPSA RRP9 RSBN1 RSF1 RSRC1 RTCA RUVBL1 RUVBL2 SARS2 SART1 SCAF1 SF3A1 SF3A3 SF3B3 SFPQ SFSWAP SHPK SIK3 SKIC2 SKIC8 SLC27A4 SMARCA5 SMARCAD1 SMARCC1 SMC1A SMC2 SMC3 SMC4 SNIP1 SNRNP40 SNRNP48 SNRNP70 SNRPA1 SNRPB SNRPC SNX1 SNX2 SNX6 SON SPAST SPG7 SRC SRPK1 SRRM1 SRRM2 SRSF1 SRSF10 SRSF4 SRSF5 SRSF6 SRSF7 SRSF9 SSB ST13 STAG2 STK24 STK26 STK3 STK38 STK38L STK4 SUCLA2 SUCLG2 SUPV3L1 SWAP70 TAF15 TARDBP TARS1 TBL3 TCP1 TENT4B TERF1 THOC1 THOC2 THOC5 THOC6 THOC7 TLK2 TLN1 TOE1 TOR1A TP53RK TRA2A TRA2B TRAP1 TRIM28 TRMT1L TRMU TSEN2 TSEN34 TSLIG3A TTF2 TUT1 U2AF2 UBA1 UBA2 UBA3 UBA5 UBA6 UBE2K UBE2O UBE2R2 UBE3A UBTF UCHL5 UCK2 URB1 URB2 USP14 UTP15 UTP18 VARS1 VARS2 VPS35 VPS4B WDR3 WDR36 WDR43 WRN WWP2 XPO1 XRCC5 XRCC6 XYLB YARS1 YARS2 YME1L1 ZMAT5 ZNF512 ZNF800 ZNG1A ZRANB2
Column: 41467_2019_9107_MOESM15_ESM.xlsx-Figure_6-gene_name
Caption: mass spectrometry data have been deposited on Proteomics Identifications (PRIDE)63 database. Accession numbers are: PXD0**1**  Source Data

Genes (269): ABCB10 ABCB7 ABCB8 ABCC1 ABCC4 ABCF1 ACLY AFG2A AFG3L2 AHCY AK2 AK3 ARL2 ATAD1 ATG7 ATL3 AURKA BCS1L BLVRB CAMK2G CAMK4 CAMKK2 CDK1 CDK12 CDK13 CDK17 CDK2 CDK5 CDK9 CENPE CHD1 CHD1L CHEK1 CHEK2 CHKA CLPB CMPK1 CMSS1 CNP COQ8A CSK CSNK1A1 CSNK1G1 CSNK2A1 CSNK2A2 CTBP1 DARS1 DARS2 DCK DDX17 DDX19A DDX20 DDX46 DDX49 DDX56 DECR1 DHX15 DHX16 DHX36 DHX38 DHX40 DHX57 DHX8 DIS3L2 DNM1L DRG2 DTYMK DYNC1H1 DYNC1LI1 DYNC1LI2 DYRK1A EEF1A1 EEF2 EFL1 EFTUD2 EHD1 EHD4 EIF4A1 EIF4A2 EIF4A3 FAR1 FDXR FIGNL1 FN3KRP G6PD GAPDH GET3 GFUS GIMAP6 GLUD1 GMDS GNAI2 GNAI3 GNAS GNL1 GPD1L GRK2 GRK3 GSK3B GSPT1 GTPBP1 GTPBP3 GUK1 HLTF HNRNPU HNRNPUL2 HSD17B10 HSD17B7 IFT27 IKBKB ILK IRAK4 KARS1 KATNA1 KATNAL1 KIF11 KIF15 KIF1B KIF20A KIF21B KIF2A KIF2C KIF3B KIF5B LONP1 MAP2K1 MAP2K2 MAP2K4 MAP2K6 MAP3K2 MAP3K20 MAP3K4 MAP4K1 MAP4K5 MAPK1 MAPK3 MAPK9 MCM2 MCM3 MCM4 MCM5 MCM6 MCM7 MDH1 MDH2 MFN2 MINK1 MLKL MOCS3 MTHFD1 MTHFD1L MTHFD2 MTREX MYH10 MYH9 NARS1 NARS2 NDUFA10 NEK7 NEK9 NSDHL NUBP1 NUBP2 OLA1 ORC4 PAK4 PAPSS1 PDPK1 PEX1 PEX6 PGD PHGDH PHKG2 PKN1 PLK1 PMVK POLR2H PRKAA1 PRKACA PRKACB PRKCA PRKCB PRKCD PRKCH PRKCQ PRP4K PSMC1 PSMC2 PSMC3 PSMC4 PSMC5 PSMC6 PTK2B RAB10 RAB14 RAB1A RAB21 RAB2A RAB2B RAB33A RAB35 RAB39B RAB43 RAB4A RAB4B RAB5C RAB8A RAB8B RABL3 RAD50 RAD51 RAD51C RAD54L2 RAP1B RAP2B RDH14 RHEB RHOA RIOK1 RIOK3 RNF213 ROCK1 RPA1 RPS6KA1 RPS6KA3 RPS6KB1 RRAS2 RUVBL1 RUVBL2 SAE1 SCCPDH SIK3 SKIC2 SMARCA5 SMARCAD1 SMC1A SMC2 SMC3 SMC4 SPAST SPG7 SRC SRPK1 SRPRA SRPRB STK24 STK26 STK3 STK38 STK38L STK4 SUCLG1 SUPV3L1 TLK2 TOR1A TP53RK TTF2 UBA1 UBA2 UBA3 UBA5 UBA6 UCK2 UGDH VPS4B WRN YARS1 YME1L1 ZNG1A
Column: 41467_2019_9107_MOESM15_ESM.xlsx-Figure_S3E-gene_name
Caption: mass spectrometry data have been deposited on Proteomics Identifications (PRIDE)63 database. Accession numbers are: PXD0**1**  Source Data

Genes (166): ABCB7 ABCC4 ABCD3 ABCE1 ABCF1 AFG3L2 AK3 ARF3 ARF4 ARF5 ARF6 ARL1 ARL2 ARL3 ARL6 ATAD3A ATL2 ATL3 BCS1L CAMK4 CDC42 CLPB CNP COASY CSK CSNK1D CSNK2A2 DARS1 DCK DDX1 DDX46 DHX15 DHX37 DHX38 DNM1 DNM1L DNM2 DRG1 DRG2 DTYMK DYNC1LI1 DYNC1LI2 EEF1A1 EEF2 EEFSEC EFTUD2 EHD1 EIF5B ETNK1 GBP1 GFM1 GIMAP4 GIMAP6 GNAI2 GNAI3 GNAO1 GNAQ GNL1 GNL2 GPN1 GSPT1 GSPT2 GTPBP3 GUK1 HBS1L IFT27 ILK KIF2A KRAS LONP1 LSG1 MAP2K4 MAP2K6 MCM2 MCM4 MCM6 MCM7 MFN1 MFN2 MMAA MTHFD1 NARS1 NDUFA10 NEK7 NKIRAS2 NRAS NTPCR NUBP2 NUBPL OLA1 OPA1 OXSR1 PAK4 PEX1 PKN1 PRKACA PRKCA PRKCB PRKCQ PRKDC PSMC6 RAB10 RAB11B RAB12 RAB14 RAB18 RAB1A RAB1B RAB21 RAB23 RAB27A RAB29 RAB2A RAB2B RAB33A RAB33B RAB35 RAB37 RAB39B RAB3A RAB3D RAB43 RAB4A RAB4B RAB5A RAB5B RAB5C RAB7A RAB8A RAB8B RABL3 RAC1 RAC2 RAD50 RALA RALB RAP1A RAP1B RAP2A RAP2B RAP2C RFC3 RFC4 RFC5 RHEB RHOA RHOC RHOG RNGTT RPS6KA5 RRAS RRAS2 RUVBL1 RUVBL2 SAR1A SAR1B SRP54 SRPRA STK25 TAP1 TP53RK TUFM UCK1 UCK2 VPS4B VWA8
Column: 41467_2019_9107_MOESM15_ESM.xlsx-Figure_S3F-gene_name
Caption: mass spectrometry data have been deposited on Proteomics Identifications (PRIDE)63 database. Accession numbers are: PXD0**1**  Source Data

Genes (87): ABCB7 ABCC4 ABCF1 AFG3L2 AK3 ARL2 ATL3 BCS1L CAMK4 CLPB CNP CSK CSNK2A2 DARS1 DCK DDX46 DHX15 DHX38 DNM1L DRG2 DTYMK DYNC1LI1 DYNC1LI2 EEF1A1 EEF2 EFTUD2 EHD1 GIMAP6 GNAI2 GNAI3 GNL1 GSPT1 GTPBP3 GUK1 IFT27 ILK KIF2A LONP1 MAP2K4 MAP2K6 MCM2 MCM4 MCM6 MCM7 MFN2 MTHFD1 NARS1 NDUFA10 NEK7 NUBP2 OLA1 PAK4 PEX1 PKN1 PRKACA PRKCA PRKCB PRKCQ PSMC6 RAB10 RAB14 RAB1A RAB21 RAB2A RAB2B RAB33A RAB35 RAB39B RAB43 RAB4A RAB4B RAB5C RAB8A RAB8B RABL3 RAD50 RAP1B RAP2B RHEB RHOA RRAS2 RUVBL1 RUVBL2 SRPRA TP53RK UCK2 VPS4B
Column: 41467_2019_9107_MOESM15_ESM.xlsx-Figure_S3GH-gene_name
Caption: mass spectrometry data have been deposited on Proteomics Identifications (PRIDE)63 database. Accession numbers are: PXD0**1**  Source Data

Genes (10): ABCF1 CSNK1A1 CSNK1D CSNK2A1 PFKL RAB10 SUCLA2 SUCLG2 UCK1 UCK2
Column: 41467_2019_9107_MOESM15_ESM.xlsx-Figure_S3I-gene_name; 41467_2019_9107_MOESM15_ESM.xlsx-Figure_S3J-gene_name
Caption: mass spectrometry data have been deposited on Proteomics Identifications (PRIDE)63 database. Accession numbers are: PXD0**1**  Source Data

Genes (93): ABLIM1 ABT1 AMOTL1 ARID5B BANF1 BCL11A BCL11B BMP2K CBFA2T3 CBX2 CBX4 CBX8 CD53 CDK5RAP2 CDT1 CEP85 CHMP1A CHMP2B CLINT1 CLTA CLTB CLTC CORO1A DAPK3 DDX50 DNAJB5 DNAJC13 DNAJC9 DR1 DTX3L DVL2 E2F7 EFHD1 EIF4ENIF1 EMSY ESF1 ETV3 ETV6 FAM110C GAK GPS2 GTSE1 HDAC3 HJURP IKZF2 IKZF3 IQSEC1 JAK1 JAKMIP1 KIF14 KNL1 L3MBTL4 LARP1 LEMD2 LMO7 LUZP1 MAGED1 MAP7D1 MASTL MTCL2 MYO1B MYO5A N4BP2L2 NCKAP5L NCOR1 NEK4 OBI1 PALM2AKAP2 PCGF2 PDCD4 PHC1 PHC3 PHLDB3 PLEKHA5 PLEKHA7 PLEKHG4 PML RESF1 RNF2 RUNX1 SHKBP1 SIK3 SMG5 SON SP110 TASOR TCF7 TTF1 VRK3 ZBTB1 ZNF281 ZNF318 ZNF507
Column: 41467_2019_9107_MOESM15_ESM.xlsx-Figure_S9A-gene_name
Caption: mass spectrometry data have been deposited on Proteomics Identifications (PRIDE)63 database. Accession numbers are: PXD0**1**  Source Data

Paper: PMC6411743
